Gene lists read by software from the paper's tables and supplementary files (Rummagene). Names were converted to human gene symbols, whatever the organism studied; row order is not kept.

Genes (8): ATP6V1G2, STEAP3, PROM2, AURKA, STAT3, CD44, MAP1LC3A, ULK2
Column: fcell-10-871512.nxml--Ensemble_id
Caption: S2B, C. An eight-gene signature was identified based on the optimal value of λ (**Table 2**)  FRGs in the prognostic signatureENSG00000155066ENSG00000087586ENSG00000115107ENSG00000026508ENSG00000083290ENSG00000101460ENSG00000213760ENSG00000168610

Paper: PMC9486025
